Gene lists read by software from the paper's tables and supplementary files (Rummagene). Names were converted to human gene symbols, whatever the organism studied; row order is not kept.

Genes (2337): SYNCRIP, CNOT1, IDH3B, INPP5K, PBK, PPME1, DROSHA, SEC22A, AAK1, SEPHS1, TCOF1, AARS1, COPB2, CPSF6, HINT1, GGA2, SMC2, EIF3A, RPS25, CUL4A, MYBBP1A, CMSS1, ARF4, ACOT7, PSMA4, GIMAP2, ELOC, PGRMC1, SRRM1, CCT6A, HDAC6, NARS2, RRP12, POC5, CRYZL1, PSME1, POLD1, SEPTIN11, SYMPK, AURKA, SNRPD3, ADPGK, RPL35, DDX55, TAGLN2, CD3E, LAS1L, PC, ZNF668, PPP1CB, HNRNPA2B1, DDX5, POTEI, APOBEC3D, PSMD5, ACSS1, DPF2, MTMR3, MSTO1, DNMT1, GIT1, MAP2K1, BANF1, CENPO, C3orf38, RPL34, ASRGL1, GLOD4, UBA1, HNRNPA3, THOC1, ERP44, BZW2, RASAL3, H2AZ2, NME2, IREB2, PSMB3, ME2, CAND2, SMC4, SEC23IP, MBNL3, MIPEP, ARL6IP5, THUMPD3, COPA, SLFN5, PRPS1, POLA2, ZNF217, CYBC1, RHBDD2, TTI1, MTPN, SDHA, REEP5, FTSJ1, SARS2, ANGEL2, CAP1, RUVBL2, DNMT3A, PGD, TMED1, TOMM70, CDC20, SELENOK, EXOSC3, RMND5A, CNOT9, LONP2, IGF2BP1, DHCR7, BCAT1, ECI2, KRT6A, PDS5B, TUBA4A, SPTAN1, ELMO2, FDXR, AKT1, TAF1C, RAB33A, PCYT1A, SRP72, DLAT, PIKFYVE, TWF2, GRB2, GSDME, USO1, SELENOH, RPS10, ASB3, CNDP2, POLR2A, CCAR2, NCBP1, AHCYL1, THOC2, KRT77, AKR7A2, DNM1L, THYN1, TXNRD1, GLIPR2, PPP2R2D, NUCLEOLIN, ACTR3B, MCM4, LDHA, IRAK1, ARHGEF1, ARCN1, LRRC8A, CAPN1, CMAS, AMMECR1, CARHSP1, RTCB, PRMT5, GNL3, CAND1, POLD2, TBC1D13, COPS3, RPS4X, HDAC1, ARHGAP19, LPP, PDHB, CDC5L, SF3B3, TRIB3, CKAP5, SCP2, RPL19, KRT84, CERS6, NCAPD3, SELENOO, MARCHF10, DOCK10, HNRNPK, TCF12, RDH11, CLPTM1L, RPS9, RUFY1, KEAP1, GATD1, SRSF6, AKAP1, SART3, KDM1A, MICAL1, GNAI2, NARF, ENDOD1, CORO7, STING1, CHD4, CKB, NPEPPS, GDI1, FAM162A, ATP1A1, TUBB, H2BC21, HNRNPH2, BCKDHA, UNK, MRPL39, RPS18, ACAA1, KRT8, RPS5, OCIAD2, RBM4, SEC16A, NUP54, GNB1L, METTL17, VDAC3, CCT5, SRRT, CD81, MASTL, MTCH1, SEC61A1, RICTOR, HNRNPH1, BUB1B, GLUD1, RNF213, SF3A2, CIAO2B, TOPBP1, RPL4, LBR, PSMA8, JAK3, DKC1, CLN6, STAT3, AHCY, EXOC2, PICALM, AP1G1, GCDH, EZR, VGLL4, BAG2, UBR2, RPS6KA2, ELP5, KRT86, RPL15, RNF214, PRMT2IP, SRRM2, CTC1, AIMP2, DNM1, WDR82, ACADVL, PIP5K1A, ECH1, TIPRL, FEM1B, CRYL1, ARHGEF6, ERCC6L, SRSF9, TARBP1, CCZ1B, DDB1, EIF4A3, KPNA1, NAGK, GLRX, PTGES3, EEF1E1, PDXDC1, RPN2, LRRC47, FDFT1, COPB1, FAM120A, DNAJA2, BLOC1S6, MTMR14, TFRC, KRT14, WARS1, HTT, MAVS, PEBP1, CKAP4, PRKAB1, MLF2, ANAPC5, SEPTIN1, PRDX4, RIPK1, DSG1, RPL36, CSNK2A1, IWS1, SLC3A2, RPS14, BRD1, PMS2, SRM, NUMA1, VPS39, SF3B2, CTH, DOK1, HNRNPA0, HSDL1, VCPIP1, NOP56, SMARCC2, SRPRA, TUFM, EIF4G2, ICMT, PSMD13, FN3KRP, PRDX1, FOCAD, NUP43, GSTCD, MAP1S, CSTF1, YWHAG, SMARCD2, DERL1, IMMT, H2AC20, RPIA, ECHS1, ITK, LDB1, CARMIL2, SMARCA5, MAPK9, TCF25, PGAM2, WAS, SUZ12, APEX1, FARSA, GRB10, PLPBP, CCT4, ARFIP2, RPS11, GHDC, LUC7L2, GNPDA1, SDE2, PSMD7, EEF1B2, RUVBL1, AGL, XPO5, MTA3, H2AC21, MCM6, MPST, PMPCB, MDH2, RPS23, MAGEA9B, GNPAT, GSPT1, GAN, HNRNPUL2, DDX24, IDE, ILF2, MTOR, IPO4, USP14, SRGAP2, GART, SSRP1, AKAP8, THOP1, ETF1, ILK, TXNDC12, FXR2, TWF1, HPF1, GCAT, NUTF2, RTRAF, RPS15A, NT5DC1, H4C16, FLII, DUS3L, CTNNBL1, PLRG1, NACC1, THNSL1, OGFOD2, POTEE, SEPTIN8, BPNT1, AKT2, DFFA, SNRPF, YWHAZ, ANXA1, MGME1, DDX39B, FOXRED1, ZMYM3, ZNF451, IPO5, AGPS, UBR4, SPART, CUL3, INTS5, NCKAP1L, ARNT, HP1BP3, KPNA6, ARF3, OSGEP, AAR2, MKRN2, HACL2, TNPO2, RFC5, PSMD10, COG8, INPP4A, MLH1, PCBP3, PAFAH1B1, PHAX, SH3GLB2, EIF3M, HLCS, CA8, FANCI, CYP51A1, MLST8, TRMT112, NFATC2, DEGS1, HAUS5, G3BP1, PPM1G, CUTC, PSIP1, RTCA, MCTS1, BABAM1, PGPEP1, MED1, STRBP, MAPRE1, SFPQ, RTN3, RPS20, HSPA6, TAPBP, TUBB4B, PPP4R3A, APIP, RALGAPB, THAP11, PPP6R1, ATXN2L, FASTKD1, NPM3, WDR36, RPAP1, PLK1, MOB1A, DPH2, ATP5MK, ACAP1, POLDIP2, CASP3, RPS15, NUP155, GSTM3, EPHX2, TYMS, ADSS2, GRPEL1, FCHO1, CHUK, SHC1, PARN, PSMD11, SMAD2, DOCK2, HSPA4L, EIF4A2, GRAP, ACTBL2, PUS7, RAC2, CAD, HMCES, CTBP1, CYFIP1, DCXR, EIF3F, VRK1, POLDIP3, CLK3, TBC1D9B, KIF2C, GNB2, SACM1L, RAB5B, SND1, DHX8, PGAM5, RPL18, CEPT1, ORC3, ABCF2, ALG1, NIT1, EZH2, CHORDC1, TMEM245, SCML2, CCDC97, TUBB1, RANBP6, MAT2B, ALDH16A1, ERCC2, VAV3, INTS14, MACROH2A1, GPAT4, PRXL2B, DDX52, RFT1, EIF3H, PNP, KIF2B, VCP, DFFB, ADA, L2HGDH, HAUS6, ATP6V1A, UBXN1, ARAF, HNRNPH3, PYCR2, MAGOHB, GEMIN5, SF1, MRPS35, RUNX1, NDUFA10, MCMBP, TRMT2A, MAPK1, PTBP1, PSMC3, PES1, GNA15, SRPK1, PSMD3, ALDH18A1, SMARCA4, YWHAE, RCSD1, ZMPSTE24, LCP1, CNP, LRPPRC, LARS2, PPP2R5D, EIF4E, CASP6, PSMA1, METTL2A, TBCE, RSAD1, TSG101, SLBP, TTC1, GANAB, ELF1, NDC1, RBBP4, BCL11B, COPG1, CDK6, NUDT16L1, CBFA2T3, SNRPD1, AFG2B, ACOX1, CISD2, MACROD1, ARHGAP4, VPS4A, KRT5, ANKRD54, DNAJB1, BID, CSNK2A2, HNRNPDL, RPS3A, RPL10A, ARHGDIA, HK1, CSNK1A1, GON4L, RANBP1, TMED10, GTF2E1, ANKRD28, ZGPAT, DTYMK, KRT79, EEFSEC, PPIH, PSMD9, SLFN11, GBE1, TCF7, BAG5, MRPL3, LEF1, ASCC3, PIGO, CCDC6, KRT17, ALDH9A1, HEATR3, SPR, TLK1, TK1, SNX2, RPS6KA1, PLEC, UBE2L6, PSMB1, STT3B, AARS2, KRT78, RPL7, FANCD2, PTPN7, UBR7, RPL11, IGF2BP3, ASH2L, PRXL2A, KATNB1, ACO2, HDAC2, SAFB, DCAF11, NIFK, NDUFS2, RAD54B, INTS9, CRTC2, FCF1, PDIA4, ATPAF1, PTPN11, CDKAL1, GSN, IPO9, RARS1, IRF3, ANXA2, TRIM28, SMN2, GRK2, UMPS, TMCO1, MED27, TAP2, ALDH6A1, TXNRD3, CDK7, ZC3H11A, DCTN2, RAD54L2, PPP2CB, SAR1A, SLC27A2, SCLY, SRP68, RSBN1, GTPBP3, GNL1, TAP1, RPL36AL, RPL14, SF3A3, NSMCE2, DNM3, ELOVL5, ANLN, PRPF6, TMX1, CFL1, SMG9, RAB1B, GYS1, PCYT2, EFTUD2, STK38, SH2D1A, DTL, DIMT1, GPX1, CPSF7, ERF, CARS2, HNRNPD, AP1B1, SNX6, PSMA3, RACK1, MSI2, RBFA, PEF1, CAMK2G, DIS3, RPL10, RPS13, RANBP9, PDE12, BCR, ABHD17B, AASDHPPT, ANP32A, EIF4A1, U2AF2, FKBP8, FMNL1, MTA1, TKT, RNPEP, ATRIP, HSPA2, PIAS4, MGMT, SF3A1, PKN1, GLS, HSPH1, DHX30, DEK, SLC4A1AP, ATP2A3, SKP1, EPRS1, YTHDF2, EARS2, DBR1, HNRNPL, WDR12, VDAC2, PDCD2L, STK4, CEP72, BCAT2, DBNL, RBM14, FLYWCH2, TALDO1, PPA1, MRPS18B, PDXP, ANXA6, MYG1, WDCP, DGKZ, CDC42, SERPINB8, TRMT1L, ATP6V1H, MDH1, HNRNPA1L2, IDH1, VARS2, NECAP2, STAMBPL1, CAPZA1, APOBEC3C, TMEM102, RNF14, PPAN, DEPDC1B, ZNF512, DPYSL2, PDIA3, ARHGAP30, TOMM40, VASP, CLN3, HPRT1, DDX11, RFC3, CD38, NSUN2, GSTO1, ANAPC7, NUDT21, MYD88, C1QBP, AIMP1, WAC, PSMB4, DGUOK, POLD3, CYB5R3, PDIA6, ZNF598, PUS1, HACD3, PGK1, LAP3, FYB1, FBL, FLNA, MSN, FERMT3, KRT2, CLIC1, GFM1, FABP5, DOHH, BMI1, RCC2, XPOT, PTER, HSP90AA1, SRP9, CELF2, RBM39, RFX7, NT5C2, AIP, UBA2, NMT2, AGPAT5, EIF2A, DDX1, ASNS, AP2A2, HBS1L, HERC5, DCAF8, GLRX3, PAK2, HNRNPAB, MVB12A, RNF40, TOP3A, VAPA, QRICH1, HNRNPM, FHIP2A, API5, SNRPB, CCT7, SNRNP200, LIMD1, CMPK1, PRMT1, PKLR, FIGNL1, MALT1, MOV10, KIF11, ATXN10, PTRH2, TUBA1A, CDS2, PAICS, FECH, MCM5, DHPS, DCTN1, CLTC, DUT, CMTR2, SURF4, ATG3, UQCRC1, BSDC1, TLN2, GPX4, STAT6, LARS1, GSK3B, RNH1, EIF3E, GNPDA2, LCK, NEK9, HIRIP3, PIN1, DGCR8, MTHFD1L, EXOSC10, TXNRD2, ENO2, STIL, MYH9, AKAP11, DNPEP, GBF1, DVL2, NAA35, MYO7B, IVD, ECHDC1, AFG2A, GSTM5, RPL13, TARBP2, RPL27A, ILKAP, PHAF1, BOLA1, PEX11B, TRAP1, DNAAF10, ACAA2, CARM1, LRCH4, MAP2K4, RPL38, TBC1D10C, TTK, HDHD5, CUL2, AURKB, ABCA8, MAGED2, NEDD1, LUC7L, POP5, CERS2, DCUN1D1, OGT, RAP1GDS1, KRT16, MAEA, CCDC117, H3-3B, UBE2D2, SIN3A, SPTLC1, PGLS, PSMD1, MAP2K2, COTL1, SOAT1, NRBP1, CS, CNN2, NAMPT, IKBKB, WAPL, PEX19, AGO2, NUDCD1, CAPG, DCPS, DDX31, TCEAL4, DHX15, PSMB2, TRMT6, PRRC2A, SNRPE, GDI2, SRSF10, ARMC1, TNFAIP3, PRKD2, IRF2BP2, TTLL12, STIP1, ABCE1, GLCCI1, SCRN3, CDK13, DDHD2, TMA16, STAT1, ADSL, PPIF, FXR1, FOXK2, CCDC25, GNAS, OSBPL9, PKMYT1, RPL32, LUC7L3, PPP2CA, UCHL5, ELAVL1, RPLP1, PLCG1, PRPF19, RASGRP2, XRN1, HSD17B4, SUB1, ACD, PREP, SMYD5, NSF, H2AC17, ARHGAP25, RPL24, MTHFD1, ASF1B, LCP2, LRSAM1, GNA13, RPP30, IPO7, HDGF, FPGS, NCAPH, PSD4, TUBB2B, CAT, DDX18, DLD, GAMT, WRAP73, TADA3, DHRS13, CCT8, ALDH3A2, OSBPL8, IDH2, TGM3, BCAP31, PRPF8, RPS3, HLA-A, GGCT, CDK5RAP3, NELFCD, NRM, RFC4, ACSL3, POLA1, STRAP, R3HDM1, PCCA, MMS19, HPS6, ERO1A, PDHA1, UNC13D, DSCC1, RPA3, DDX49, H2AZ1, MYO1G, SCAMP3, XRCC5, ACTN4, IRF2BP1, PRDX5, FBXO42, IAH1, PAFAH1B3, SLC39A14, SUGT1, ADAR, PSMC4, CENPP, NMT1, PCID2, ARHGAP15, DAXX, RAB3GAP2, FASTKD4, HNRNPR, GMPPA, CTPS1, NUP205, DPP3, TRAF3IP3, MTMR12, PSMC5, ASNSD1, USP11, C10orf88, TSNAX, AS3MT, ST13, WDHD1, PHLDB3, UBR5, KDM3B, RNF20, ARFGAP3, SIRAL1, PPIP5K1, LCMT1, USP7, SPTLC2, SLC7A1, UBA52, EIF6, TUBAL3, WDR43, CDK9, PSME2, FAF2, UBE2Q1, PSMF1, ZC3H15, MAP4K4, ABHD12, TNPO1, ZFP36L2, HCLS1, HSPA9, ALDOC, TUBB6, NUP153, COMT, WIPI2, KIF20A, CLPTM1, PNPO, OAT, PSAT1, UBA6, ATIC, PRDX6, RAE1, DENND2D, MAP2K7, FADD, FUBP3, QRSL1, PRORP, ARID1A, TXNL1, NAT10, YWHAQ, CRLF3, HLA-C, ASS1, HAT1, ABCB7, TIA1, DHX9, H1-10, LANCL1, RBPJ, ATP5F1A, VAT1, CALR, ELP2, LIX1L, RREB1, BCKDHB, GGA1, C8orf33, MEPCE, ASPSCR1, UBE3A, PEX6, USP24, LCMT2, SSB, DDX20, SLC25A16, SAP30BP, PSMB7, PPP1CA, RPS8, NEU3, PCBP1, NTPCR, RPL23A, CNIH4, ARPC1B, TRABD, PSMG1, PGP, RPL13A, GOLGA3, USP22, BKGD, CBX5, KARS1, ABCF1, AKAP8L, BTAF1, CASP2, DENND11, PTPN1, KIFC1, ESYT2, PDSS2, DCTN4, DAZAP1, ACAT2, U2SURP, MVD, PABPC5, MRPL10, NFKB1, DYRK1A, PAXX, CDK18, CGGBP1, PSMA2, EEF2, BRIX1, PCIF1, PHB1, GTSE1, AARSD1, SELENOT, SENP3, FLNC, METTL13, TBC1D15, SARAF, DHX16, NUP62, RRP8, KRT9, RCCD1, PGK2, RPS16, TOM1, PSMB8, ARL8B, BRAT1, THUMPD1, CCNT1, CCT3, SRSF5, RPS19, MAP3K7, H2BC12L, RAB10, KAT8, VPS51, NOP58, DDT, UBE2D3, NNT, TBL3, NUP107, EIF3D, BZW1, SEC24A, NDRG3, SNRNP40, HNRNPF, CDCA2, ELP1, CYB5B, NUDC, SORBS3, YRDC, NUP35, RAC1, U2AF1, ATXN2, RASA2, TOR1AIP1, LACTB, FLNB, STRIP1, PPP2R5C, PRIM2, PARG, OGDH, ALDOA, CCDC47, TSR1, USP48, MAPK14, GTF3C3, PPP2R1B, GAPDH, ACTL6A, USP3, PNPLA6, GSPT2, KPNA2, DCAF13, CCNB1, ADD1, TSLIG3B, MRPL37, AMMECR1L, ZBED4, NUP88, VAV1, PRKAA1, CDAN1, H1-5, ATP6V1G1, PML, VPS35, ACAD9, GSTP1, LIG3, AGPAT1, SMYD3, CELF1, SEC31A, PPIP5K2, HADHB, EIF2S3, CDC37L1, PUF60, COPS7B, ACP1, RPL37A, USP10, H2AJ, MPG, MAPK8, RHOC, H3-7, PDS5A, CTU1, KNL1, GMPPB, LRRC59, H2BC14, UBASH3A, RBM42, RPL29, COPS6, CSTB, UBE4B, PPCDC, ISOC1, CHD1, RANGAP1, CXorf38, UCKL1, NR3C1, OTUD5, WDR77, PABPC4, KDM3A, ELP4, ARHGEF7, CRYZ, RO60, PRPF31, TUBB3, RAB7A, EIF5AL1, KPNA3, PRPS1L1, TPM3, GFPT1, MARS2, RNMT, DDX21, DDX17, PLAA, RPN1, PSMA5, TSR2, HSPA8, RTF2, AP2M1, TELO2, RETSAT, RAB5C, NASP, TSN, TNPO3, ARHGAP45, AUP1, NAA15, INTS1, SERBP1, SNU13, SRP54, SRP14, THEMIS, CCT2, VRK3, MAPRE2, RHOT2, CHERP, CDK11B, APEH, MOGS, TIMELESS, YARS2, P4HB, RXRB, MAGED1, NUP160, PLIN3, SATB1, USP5, IQGAP1, IMPDH1, RPS27L, PREB, SMARCB1, MKI67, ACTR1A, GNB1, DYNC1H1, CIAO3, USP34, OSBP, LDAH, NAB1, ABHD14B, PCM1, EIF3L, SLC25A3, DYNLL1, RACGAP1, NSUN5, SMAD3, DNM2, NUP93, RPS27A, SIT1, THOC3, SNRNP70, ANKHD1, WRN, H2AC25, CPT1A, GCLC, PDK1, DRG2, MED15, CYRIB, EEF1D, ABHD16A, NXN, YY1AP1, CHCHD2, AMPD2, SMN1, GTF3C5, SCCPDH, ARMC6, EIF3I, NAA40, BUB1, NUP188, EDC3, RPL18A, POLR1E, HNRNPC, TMEM201, SUPT5H, KRT85, PSME3, PARP10, CWF19L1, ZMYM2, METAP1, GOPC, FNBP1, ACTR2, NCAPG2, MRPL28, GET3, C18orf32, RPS29, PGAM1, CASP10, H3C12, ARID2, PRKCQ, ALKBH5, QTRT2, NUBP1, CNOT7, CRKL, LARP4, PMPCA, LDHB, RAB11FIP1, SPCS2, PPA2, RANBP3, ACSL4, KRT13, SRD5A3, DDTL, DHCR24, HTATSF1, RPL21, N4BP1, THOC5, XRN2, KRT10, CYFIP2, IFI16, EDC4, USP47, PYCR1, ABHD10, CASP8, SPTBN2, GPI, DAP3, LMNB1, SNW1, NOC4L, TUBA8, OLA1, BLVRA, NAP1L4, GTF3C4, NOSIP, HDGFL2, HGH1, ACAD8, PPIA, USP39, MTR, NCOA1, ATAD3B, AP5Z1, DDX6, DIAPH1, H2AX, HMGB1, PITRM1, EEF1A2, TUBG1, TBCD, GGH, TSLIG3A, GFUS, PFKP, TRMT1, MYH10, PFAS, MYH14, RPS6KA3, KRT19, KRT1, CAPZA2, PLS3, GTF3C2, TNRC6C, SAE1, HELLS, RBM12, SPC25, RIOX2, PSMC2, SF3B5, XAB2, CAMSAP1, STAT5B, NUP85, RPL7A, TMEM68, UBE2O, NPM1, COASY, MTMR6, MCCC2, CNOT10, STOML2, TRIM65, LTN1, TSPYL5, BLMH, PRDX2, PRKDC, PIK3CD, PPP2R1A, CARS1, DNAJC7, DNAJA1, RIF1, NBEAL2, SHMT2, PARK7, GTF3C1, CTU2, RELA, TCP1, DDX19A, ESYT1, KHDRBS1, WRNIP1, GCN1, PPAT, QTRT1, HMGCS1, PHGDH, GEMIN4, SEC63, TXN, TUBB8, PPIB, SQSTM1, MAP4K1, NAE1, PSMC6, KIF15, NELFA, FOXK1, SLC7A5, PPP6R2, PTPRC, G6PD, SHKBP1, BCLAF1, ILF3, HPGD, ATP5PO, RPS6, TMEM214, PPP5C, WDR62, CAMK4, HSPA5, ALG11, PIP4K2A, RDX, RPL5, EIF3B, TNFAIP8, UPF1, ARFIP1, RHOA, ACOT8, SEPTIN6, CPNE1, MTMR1, HK2, TCEA1, RNASEH2B, PATL1, TYSND1, HSPA4, ANP32B, NCAPG, STAU1, CDK1, TPP1, SEPTIN7, HARS1, ALAD, ASMTL, JUP, ANP32E, PLEKHA2, RAD21, CPSF2, FASN, NHLRC2, EIF2S1, MAP3K4, RMDN3, PRKCA, POMP, SAAL1, HIBADH, ARL1, CASP9, ACTN1, PPP6R3, DARS1, SEC24C, NIPSNAP1, GPHN, RTN4, BLOC1S4, TAF6L, LAGE3, VARS1, SUCLG1, KDM4B, NCEH1, ZC3HC1, MTDH, GRK3, PRPS2, DNAJC9, OSBPL3, TEX264, H2BC13, ABCD3, GLO1, RRM1, HSP90AB1, FBXL12, DCP1B, TRIP6, TPM4, MBNL1, CD82, EIF3G, EIF4G1, GRIN3B, GMEB2, UNC45A, GOT2, DNAAF5, UAP1, PDCD6IP, FKBP4, RPL27, CSTF2, ESD, ACSF2, CSK, VIM, NISCH, PSMA6, RNASEH2A, CREB1, GCLM, HCCS, PIP4K2B, SEC24D, STARD7, ADO, RECQL4, PURA, ARF1, RAP1B, POLRMT, SF3B6, COG1, PRKAR1A, NOL9, NUP133, MYO1B, IBA57, RSBN1L, PTGES2, TCERG1, PLEKHF1, CCNB2, MMS22L, PIP5K1B, RBL2, DDB2, CPSF4, GSDMD, PITPNA, CSNK2B, BCCIP, TSEN54, GRWD1, RPL6, SART1, CDC45, XRCC6, NIPSNAP2, ATP2A2, OTULIN, HJURP, KPNB1, ID1, TRMT61A, RPS6KB2, LLGL1, PRDX3, PRPSAP1, PA2G4, ZAP70, XPNPEP1, SRSF3, SNX1, GET4, LIG1, ANAPC2, RRM2, ETFA, PPP6C, VPS4B, H1-2, UBE4A, DHX40, USP32, ALG3, WDR24, PDE3B, ATAD3A, ARIH1, ATL3, PRAF2, NUP50, OSBPL6, TBC1D31, CIP2A, TECR, VPS13C, PRPF4, NDUFS1, TBC1D4, ARPC2, ERH, RHOB, PABPC1, FUBP1, RBBP7, ZNF207, CORO1A, SUPT16H, BUB3, RPL28, SORD, HADHA, PDPK1, HNRNPLL, PPAN-P2RY11, HUWE1, FARSB, YARS1, TPI1, TEDC1, ACO1, SMAP2, PWP2, SELENOS, RPUSD2, EIF4H, GRAP2, CAPRIN1, RASSF5, TPP2, TRIM25, KLC1, EWSR1, PSMD8, NUDT8, PHF5A, DLGAP5, NEK7, RAN, BAG6, IMPDH2, HYOU1, MCCC1, NELFB, RPL8, TARDBP, DNMBP, SPAG5, CSE1L, ACADS, SFXN1, TPT1, CORO1C, CHEK1, ELAC2, ACLY, SLK, PTCD3, BCAS2, LRRC41, CKMT1B, TOLLIP, RPL30, MCM3, APRT, PSMD6, UBE2I, ZC3HAV1, EIF2B1, RAB14, OGA, PDXK, HSP90B1, NONO, FAF1, RXRA, NUDCD2, MYL12B, NCAPD2, MCM7, RPRD2, PTPA, VBP1, ARRB2, MLKL, SMARCAD1, FLAD1, UBE2L3, XPO7, RAVER1, EIF2B4, ARPC3, PFN1, IARS1, ITGB2, HDLBP, CHD3, NUP58, PRKACB, IKZF1, LMAN1, MRPS27, GIMAP1, GBA1, HNRNPU, THRAP3, MARF1, SLA, NDUFS7, NARS1, NAP1L1, PDP1, IARS2, FAHD2B, KDM6A, KLC4, NAA10, PRKRA, RPL12, RSL1D1, IQGAP2, AP2A1, RPS17, DGKA, NAPA, RPL17, DCPH1, PARP1, PSMD12, SRSF4, MT-ND5, PDK3, ADH5, TENT2, CACYBP, UFC1, DCAF7, OSBPL5, ACSF3, DENND1C, RCE1, PELP1, LPCAT1, MAPK3, KHNYN, MYL6, ELOB, SH3GLB1, KIF5B, ATP13A1, ALDH1B1, SFN, MACO1, RCC1, SON, AVEN, EIF3K, ANXA11, ATP5F1B, PRRC2C, H2BC18, SNRPA1, HAUS3, ITPA, PSMC1, CSDE1, HPCAL1, IMPA1, INTS11, SBF1, RFTN1, TRNT1, PCK2, NAXE, CUL4B, RIMOC1, GIGYF2, PTBP3, HNRNPUL1, DRG1, YWHAB, TMPO, ANKRD52, PRPSAP2, NIP7, PCF11, PFKL, NT5DC2, YWHAH, METTL16, MTCH2, FAH, IDH3A, SREK1, NIT2, SUN1, LARP1, ADRM1, CDC37, DUSP12, ENO1, EIF3CL, SQLE, RPA1, BOLA2B, RPS24, OGFR, DDX59, DNAJC11, SAMM50, RPA2, RHOG, VPS18, ELF2, HSPD1, ACTB, RAB21, TXNDC5, PPP4R2, RABGGTA, NANS, CPNE3, MTA2, PSMB6, RPS2, HMOX2, MAU2, PSMA7, RING1, FTO, ACADM, C1orf50, ACACA, HMGB2, AAAS, RPL3, PNMA2, PNPLA2, MTO1, SOD1, ATP6V1B2, PSPC1, ACAT1, SLC35E1, TMEM209, TARS1, THOC6, LRRFIP1, SDHB, TOP2A, SMU1, COQ8B, ALG6, TMEM33, PYGB, FDPS, TTC4, ATG4B, SF3B1, NPRL3, PCBP2, RPLP0, NCAPH2, RPL23, TIGAR, JAK1, USP9X, DDX39A, NUBP2, SCRN1, ACACB, WDR1, GPS1, MTPAP, ZNF346, CANX, MATR3, ETS1, RB1, FBXO46, LPXN, ADD3, DECR1, VPS26B, SMARCE1, EIF2B2, PKM, DDX3X, CBX3, CTBP2, CFAP20, PAFAH1B2, FEN1, RUSF1, GRHPR, EIF5B, COPS4, THEM6, PSMD2, VPS37B, PCNA, RPS7, TARS2, DDX19B, PM20D2, PGM2, EIF5, FASTKD5, UQCRC2, TRAPPC4, HADH, SEC23A, GAK, TSLIG2, USP4, ISOC2, RAP1A, GSC, RPS6KB1, DYNC1LI1, ZNRD2, TPX2, AHSA1, TUBGCP3, GSR, SMARCC1, NRAS, AP2B1, CLIC4, USP8, OXSR1, PTPN6, EXOSC7, SEPHS2, TXNDC15, HSPA1B, PSMB5, TBL2, KHSRP, CAPZB, SNX5, VPS16, ZW10, EIF2S2, CSTF2T, FNTB, ZC3HAV1L, LYPLAL1, CPSF1, DCUN1D5, MGST3, PCMT1, WDR6, DNAJC2, POLG, VAPB, PITPNB, RBM25, DIDO1, EEF1A1, LONP1, ACIN1, HNRNPA1, SEH1L, GLE1, MAT2A, PSMD14, GTPBP4, H2BC26, STK39, HSPBP1, RAPGEF6, ALB, ZDHHC4, SMARCD1, NFKB2, ALDH5A1, HDAC3, USP15, SHMT1, TTN, GATAD2B, DEF6, CPSF3, DDX47, IKBKG, ZCCHC8, SMC1A, CTSC, SMARCA2, VDR, SMPD4, RPSA2, MED17, DDX46, ACTA1, ELMO1, RPS12, AP1G2, KCNAB2, MAP4, MED16, PTOV1, PPP2R2A, PALM2AKAP2, XPO1, CDK2, UBAP2, DCP1A, DDX41, GIMAP7, ARF5, BOP1, EIF2B3, SLC25A6, RAB3GAP1, DCTPP1, DSTN, RRP1B, MTREX, HCFC1, TESC, FAAP100, RPL22, GMPS, POP1, TUBGCP5, EEF1G, FH, NUP98, FIP1L1, RPL26, NME1, KBTBD7, AKR1B1, HSPA1L, MCM2, HSDL2, AQR, RFC2, SLC25A5, ZNF326, HSD17B12, FLG, C2CD5, DCP2, CCP110, STK26, ETHE1, CPPED1, UHRF1, CIAPIN1, GEMIN8, SRSF7, PITHD1, SLC39A8, UGGT1, FBXO22, PIP4P1, GATD3, SLC25A1, REL, RECQL, EVL, PTCD1, DCK, SEC23B, PTDSS1, GEMIN6, RPS27, STXBP2, SNX8, PEPD, RPL31, SNRPD2, STAU2, PASK, PRAME, HSD17B10, SPTBN1, ARHGDIB, NDUFV1, GAPVD1, CDK5, IL32, PPP2R5E, SCRIB, LTA4H, TRIP13, DBN1, ETFB, PAPSS1, RANBP2, MIF, TMOD3, MTFR1L, TLN1, COPS2, ACTR3, YLPM1, ANXA7, TMEM161A, POLR2B
Column: NIHMS778059-supplement-supp_tables.xlsx-7_30uM_Jurkat_insitu-symbol
Caption: examples of cysteines that were preferentially liganded by the latter fragments (Fig. 1d and **Supplementary Table 1**)

Paper: PMC4919207 (part 2 of 4)
